Source: Rummagene, which extracts columns of genes from supplementary tables. Genes are given as human symbols even where the study used another organism, and not in the table's order.

Genes (10): ACE, AKT1, EGFR, ESR1, IL6, PPARG, PTGS2, SRC, TNF, TP53
Column: 41598_2025_Article_9206.nxml-Table_2-Betweenness

Genes (10): AKT1, BCL2, EGFR, HIF1A, IL6, PPARG, SRC, STAT3, TNF, TP53
Column: 41598_2025_Article_9206.nxml-Table_2-Closeness; 41598_2025_Article_9206.nxml-Table_2-Degree

Genes (513): ABCB1, ABCC1, ABCG2, ABL1, ACACB, ACE, ACER2, ACHE, ACP1, ADORA1, ADORA2A, ADORA2B, ADORA3, ADRA1A, ADRA1B, ADRA1D, ADRA2A, ADRA2B, ADRA2C, ADRB1, ADRB2, ADRB3, AGPAT2, AGTR1, AHR, AKR1A1, AKR1B1, AKR1B10, AKR1C1, AKR1C2, AKR1C3, AKR1C4, AKT1, ALK, ALOX12, ALOX15, ALOX5, ALOX5AP, ALPG, ALPL, AMY1A, APP, AR, ARG1, ASAH1, ATP12A, ATP1A1, AURKA, AURKB, AVPR1A, AVPR2, AXL, BACE1, BACE2, BAZ2A, BAZ2B, BCHE, BCL2L1, BIRC2, BRAF, BRD2, BRD4, C5AR1, CA1, CA12, CA13, CA14, CA2, CA3, CA4, CA5A, CA5B, CA6, CA7, CA9, CACNA1B, CAMK2B, CAMK2D, CAPN1, CASP2, CASP3, CASP7, CASP9, CASR, CCKBR, CCR1, CCR3, CCR5, CD38, CDC25A, CDC25B, CDC7, CDK1, CDK2, CDK4, CDK6, CDK8, CDK9, CECR2, CENPE, CES2, CFD, CFTR, CHEK1, CHEK2, CHRM1, CHRM2, CHRM3, CHRM4, CHRM5, CHRNA4, CHUK, CLK1, CLK2, CLK4, CMA1, CNR1, CNR2, COMT, CPT1A, CREBBP, CRHR1, CSF1R, CSNK1G1, CSNK2A1, CTRB1, CTSB, CTSC, CTSD, CTSG, CTSL, CTSV, CXCR1, CYP11B1, CYP11B2, CYP17A1, CYP19A1, CYP1A2, CYP1B1, CYP24A1, CYP26A1, CYP26B1, CYP2C19, CYP2C9, CYP3A4, CYP51A1, DAGLA, DAGLB, DAO, DAPK1, DCTPP1, DGAT1, DHCR7, DHODH, DNPEP, DPP4, DPP7, DRD1, DRD2, DRD3, DRD4, DRD5, DUSP3, DYRK1A, DYRK1B, DYRK2, DYRK3, EDNRA, EGFR, ELANE, ENPP2, EP300, EPHB4, EPHX1, EPHX2, ERBB2, ERN1, ESR1, ESR2, ESRRA, F10, F2, F2R, F3, F7, FAAH, FABP1, FABP2, FABP3, FABP4, FABP5, FASN, FDFT1, FFAR1, FFAR4, FGF1, FGF2, FGFR1, FKBP5, FLT1, FLT3, FLT4, FOLH1, G6PD, GCGR, GLO1, GLRA1, GLUL, GPBAR1, GPR35, GPR55, GRIA1, GRIN2B, GRK2, GRK3, GRK5, GRK6, GRM2, GRM4, GRM5, GSK3A, GSK3B, GUSB, HCK, HCRTR1, HCRTR2, HDAC2, HDAC4, HDAC5, HDAC7, HMGCR, HNF4A, HPSE, HRH1, HRH2, HRH3, HRH4, HSD11B1, HSD11B2, HSD17B1, HSD17B2, HSD17B3, HSP90AA1, HSP90AB1, HSP90B1, HTR1A, HTR1B, HTR1D, HTR2A, HTR2B, HTR2C, HTR6, HTR7, IDH1, IDO1, IGF1R, IL2, IL6, IL6ST, ILK, JAK1, JAK2, JAK3, KCNA5, KCNH2, KCNK2, KCNK3, KDM1A, KDR, KISS1R, KIT, L3MBTL1, L3MBTL3, LAP3, LCK, LDHA, LGALS3, LGALS4, LGALS8, LIMK2, LIPE, LRRK2, LTB4R, MAOA, MAP2K1, MAP3K11, MAP3K8, MAP3K9, MAPK1, MAPK10, MAPK14, MAPK3, MAPK8, MAPK9, MAPKAPK2, MAPT, MC4R, MCHR1, MDM2, MDM4, MET, METAP1, METAP2, MGLL, MKNK1, MKNK2, MLYCD, MME, MMP12, MMP13, MMP2, MMP3, MMP8, MMP9, MPG, MPO, MTAP, MTNR1B, MTOR, MYLK, NAMPT, NEK1, NEK2, NEK6, NFKB1, NOS1, NOS2, NOX4, NPC1, NPC1L1, NPY5R, NR0B2, NR1H2, NR1H3, NR1H4, NR1I2, NR1I3, NR3C1, NR3C2, NTRK1, NTRK2, NUAK1, OPRD1, OPRK1, OPRM1, OXER1, OXTR, P2RX3, P2RX7, P2RY1, PARP1, PARP2, PDE10A, PDE11A, PDE1C, PDE2A, PDE3A, PDE3B, PDE4A, PDE4B, PDE4C, PDE4D, PDE5A, PDE7A, PDE8B, PDE9A, PDGFRB, PDPK1, PEPD, PER2, PFKFB3, PGF, PI4KB, PIK3CA, PIK3CB, PIK3CD, PIK3CG, PIK3R1, PIM1, PIM2, PIM3, PIP4K2C, PKN1, PLA2G10, PLA2G1B, PLA2G2A, PLA2G4A, PLA2G7, PLAA, PLK1, PNMT, POLB, PORCN, PPARA, PPARD, PPARG, PPIA, PPP1CA, PRCP, PRKCA, PRKCB, PRKCD, PRKCE, PRKCG, PRKCH, PRKCQ, PRKDC, PSMB5, PTAFR, PTGDR, PTGDR2, PTGER1, PTGER2, PTGER4, PTGES, PTGES2, PTGIR, PTGS1, PTGS2, PTK2, PTK2B, PTPN1, PTPN11, PTPN2, PTPN6, PTPRF, PTPRS, PYGL, QPCT, QTRT1, RAF1, RARA, RARB, RARG, RBP4, REN, RET, ROCK1, ROCK2, RORA, RORB, RORC, RPS6KA1, RPS6KA2, RXRA, RXRB, RXRG, S1PR1, S1PR2, S1PR4, SCD, SCN10A, SERPINA6, SHBG, SHH, SIGMAR1, SIRT2, SLC10A2, SLC16A1, SLC22A12, SLC5A2, SLC6A2, SLC6A3, SLC6A4, SLC6A9, SMO, SQLE, SRC, SREBF2, STAT3, SYK, TAAR1, TACR1, TACR2, TACR3, TBXAS1, TDO2, TEK, TERT, TGFBR1, THRB, TLR4, TNKS, TNKS2, TOP1, TOP2A, TP53, TRAP1, TRHR, TRPA1, TRPC6, TRPM8, TRPV1, TRPV3, TSPO, TTK, TTL, TTR, TUBB1, TUBB3, TYK2, TYMS, TYR, UGT2B7, UTS2R, VCP, VDR, VEGFA, WEE1, XDH, XIAP, XPNPEP1, XPNPEP2
Column: 41598_2025_9206_MOESM1_ESM.xlsx-RS-Unnamed_3

Genes (224): ABCG2, ABL1, ACHE, ADAM17, ADK, ADORA1, ADORA2A, AKR1B1, AKR1B10, AKT1, ALDH2, ALK, ALOX5, ALOX5AP, APP, AR, AURKA, AURKB, BACE1, BAZ2A, BAZ2B, BCHE, BDKRB2, BLK, BMX, BRAF, BRD2, BRD3, BRD4, BTK, CA1, CA12, CA13, CA14, CA2, CA4, CA5A, CA5B, CA6, CA7, CA9, CACNA2D1, CAPN1, CDK1, CDK2, CDK4, CDK8, CECR2, CETP, CHRNA7, CLK1, CLK2, CLK3, CLK4, CNR1, CNR2, COQ8B, CREBBP, CSK, CSNK1D, CSNK1E, CSNK1G2, CSNK1G3, CTSK, CYP11B1, CYP11B2, CYP17A1, CYP19A1, CYP1B1, CYP24A1, CYP27A1, CYP2C19, DHFR, DRD1, DRD2, DRD3, DRD4, DUSP3, DYRK1A, DYRK1B, EGFR, EPHA1, EPHA2, EPHA3, EPHA4, EPHA5, EPHA6, EPHA7, EPHA8, EPHB1, EPHB2, EPHB3, EPHB4, EPHX2, ERBB2, ERN1, ESR1, ESR2, ESRRA, ESRRB, F10, F3, FGR, FLT3, FYN, GLI1, GLI2, GPR18, GPR55, GRK2, GSK3B, GYS1, HCAR2, HDAC1, HDAC2, HDAC6, HDAC8, HRAS, HSD11B1, HSD17B1, HSD17B14, HSD17B2, HSP90AA1, HSP90AB1, HSP90B1, HTR1A, HTR6, IGF1R, INSR, JAK2, KCNH2, KIF11, LCK, LRRK2, LYN, MAOA, MAOB, MAP2K1, MAPK3, MCL1, MDM2, MELK, MET, MIF, MMP1, MMP13, MMP2, MMP3, MMP9, MTNR1A, MTNR1B, MTOR, MYLK, NOX4, NPBWR1, NQO2, NR3C1, NR3C2, NTRK1, PARP1, PDE10A, PDE2A, PDE3A, PDE3B, PDE4A, PDE4B, PDE4C, PDE4D, PDE5A, PDE7A, PDGFRB, PDK1, PGR, PIK3CA, PIM1, PIM2, PIM3, PIP4K2C, PKM, PLA2G2A, PLK1, PPIA, PRKCA, PRKCB, PRKCD, PRKCE, PRKCG, PRKCH, PRKCQ, PRKCZ, PTGFR, PTGS1, PTGS2, PTK6, PTPN1, RAF1, ROCK2, RPS6KB1, SERPINE1, SLC13A5, SLC28A2, SLC5A1, SLC5A2, SLC5A4, SLC6A4, SORD, SRC, SYK, TDP1, TNKS, TOP1, TRAP1, TRPV1, TTK, TTR, TXK, TYMS, TYR, TYRO3, USP4, USP5, VCP, WEE1, YES1
Column: 41598_2025_9206_MOESM1_ESM.xlsx-BJ-Unnamed_3

Genes (240): ABCB1, ABCC1, ABCG2, ABL1, ACACB, ACHE, ADORA1, ADORA2A, ADORA3, AHR, AKR1A1, AKR1B1, AKR1B10, AKR1C1, AKR1C2, AKR1C3, AKR1C4, AKT1, ALK, ALOX12, ALOX15, ALOX5, ALOX5AP, APEX1, APOB, APP, AR, ARG1, ATIC, ATP1A1, AURKA, AURKB, AVPR1A, AVPR2, AXL, BACE1, BCHE, BCL2L1, CA1, CA12, CA13, CA14, CA2, CA3, CA4, CA5A, CA5B, CA6, CA7, CA9, CALM1, CAMK2B, CASR, CBR1, CD38, CDK1, CDK2, CDK6, CES1, CES2, CHRM2, CHRNA7, CLK1, CNR1, CNR2, CSNK2A1, CTSB, CTSK, CXCR1, CYP17A1, CYP19A1, CYP1B1, CYP2C19, CYP2C9, CYP3A4, CYP51A1, DAPK1, DHCR7, DNM1, DRD4, DUSP3, DYRK1A, DYRK1B, EDNRA, EGFR, EPHX1, ERN1, ESR1, ESR2, ESRRA, ESRRB, F2, F2R, F3, FAAH, FABP1, FABP3, FABP4, FABP5, FDFT1, FFAR1, FGF1, FGF2, FGFR1, FLT1, FLT3, G6PD, GLO1, GLRA1, GPR35, GRM2, GRM5, GSK3B, HDAC5, HDAC7, HDAC9, HMGCR, HNF4A, HPSE, HRH3, HRH4, HSD11B1, HSD11B2, HSD17B1, HSD17B14, HSD17B2, HSP90AA1, IGF1R, IL2, INSR, KCNK2, KDM4E, KDR, KIT, KLK1, KLK2, LGALS3, LGALS4, LGALS8, MAOA, MAOB, MAPT, MET, MMP12, MMP13, MMP2, MMP3, MMP9, MPG, MPO, MTTP, MYLK, NEK2, NEK6, NLRP3, NOS2, NOX4, NPC1, NPC1L1, NPY5R, NQO2, NR1H2, NR1H3, NR1I3, NR3C1, NR3C2, NUAK1, PARP1, PDE10A, PDPK1, PFKFB3, PGF, PGR, PIK3CA, PIK3CB, PIK3CG, PIK3R1, PIM1, PKN1, PLA2G10, PLA2G1B, PLA2G2A, PLA2G5, PLK1, POLB, PPARA, PPARD, PPARG, PRKCD, PTAFR, PTGER1, PTGER2, PTGER3, PTGER4, PTGES, PTGS1, PTGS2, PTK2, PTPN1, PTPN2, PTPN6, PTPRS, PYGL, QPCT, ROCK1, ROCK2, RORA, RORC, RPS6KA5, RXRA, SCD, SERPINA6, SERPINE1, SHBG, SIRT2, SLC22A12, SLC5A2, SLC6A2, SLC6A4, SQLE, SRC, SREBF2, STAT3, SYK, TAS2R31, TBXAS1, TERT, TNKS, TNKS2, TOP1, TOP2A, TTR, TYR, UGT2B7, VCP, VDR, VEGFA, WEE1, XDH, YWHAG
Column: 41598_2025_9206_MOESM1_ESM.xlsx-SQ-Unnamed_3

Genes (282): ABCB1, ABCC1, ABCG2, ABL1, ACE, ACHE, ACLY, ADA, ADAMTS4, ADORA1, ADORA2A, ADORA2B, ADORA3, AGTR1, AHR, AKR1A1, AKR1B1, AKR1B10, AKR1C1, AKR1C2, AKR1C3, AKR1C4, AKT1, ALK, ALOX12, ALOX15, ALOX5, AMPD2, AMPD3, AMY1A, AMY2A, APEX1, APP, AR, ARG1, ASNS, AURKB, AVPR2, AXL, BACE1, BCHE, BCL2, BMP1, BRAF, BTK, CA1, CA12, CA13, CA14, CA2, CA3, CA4, CA5A, CA6, CA7, CA9, CAMK2B, CAMKK2, CASP1, CASP2, CASP3, CASP6, CASP7, CASP8, CD38, CDC25A, CDC25B, CDK1, CDK2, CDK4, CDK6, CES2, CHEK1, CHEK2, CHIA, CHRM2, CSNK2A1, CTNNB1, CXCR1, CYP17A1, CYP19A1, CYP1B1, CYP2C19, CYP51A1, DAPK1, DHCR7, DNMT1, DRD4, DYRK1A, DYRK1B, ECE1, EGFR, EGLN1, ELANE, EPHA2, EPHX2, ERN1, ESR1, ESR2, ESRRA, F10, F2, FADS1, FDFT1, FLT3, FTO, FUT4, FUT7, G6PD, GAA, GART, GLO1, GLRA1, GPR35, GRK6, GSK3B, GUSB, HCAR2, HIF1A, HMGCR, HNF4A, HRAS, HSD11B1, HSD17B1, HSD17B2, HSP90AA1, HSP90AB1, HSP90B1, HTR2B, IDH1, IGF1R, IGFBP3, ILK, INSR, KCNH2, KDM4C, KDM4E, KDR, KLK1, KLK2, LCK, LDHA, LDHB, LGALS3, LGALS4, LGALS8, LGALS9, LIMK1, LNPEP, LTA4H, MAOA, MAP3K9, MAPK10, MAPK14, MAPK8, MAPT, MCL1, MELK, MET, MKNK2, MME, MMP1, MMP10, MMP12, MMP13, MMP14, MMP16, MMP2, MMP3, MMP7, MMP8, MMP9, MPEG1, MPG, MPO, MYLK, NEK2, NEK6, NOS2, NOX4, NPC1L1, NQO2, NR1H2, NR1H3, NR1I3, NR3C1, NUAK1, ODC1, OGA, OPRD1, OPRM1, PDE5A, PDK1, PDPK1, PFKFB3, PGD, PGF, PIK3CA, PIK3CG, PIK3R1, PIM1, PKN1, PLA2G10, PLA2G1B, PLA2G2A, PLA2G5, PLG, PLK1, PNP, POLB, PPARA, PPARD, PPARG, PREP, PRKCD, PRKCG, PRKCH, PTGDR2, PTGER1, PTGER2, PTGER3, PTGER4, PTGES, PTGFR, PTGS1, PTGS2, PTK2, PTK2B, PTP4A3, PTPN1, PTPN2, PTPN6, PTPRS, PYGL, RAF1, RELA, RET, RORA, RORC, RPS6KA3, RXRA, SCN10A, SELE, SELL, SELP, SERPINA6, SERPINE1, SHBG, SHH, SLC13A5, SLC22A12, SLC28A3, SLC29A1, SLC5A1, SLC5A2, SLC5A4, SLC6A2, SLC6A4, SQLE, SRC, SRD5A1, SREBF2, ST3GAL3, ST6GAL1, STAT1, SYK, TBXAS1, TDP1, TERT, TNKS, TNKS2, TOP1, TOP2A, TTL, TUBB1, TUBB3, TYMS, TYR, UGT2B7, VDR, VEGFA, XDH
Column: 41598_2025_9206_MOESM1_ESM.xlsx-DH-Unnamed_3

Genes (714): AAK1, ABAT, ABCB1, ABCC1, ABCG2, ABL1, ACACB, ACHE, ACP1, ACVR1, ADAM10, ADAM17, ADAM33, ADAMTS4, ADAMTS5, ADCY5, ADK, ADORA1, ADORA2A, ADORA2B, ADORA3, ADRA1A, ADRA1B, ADRA1D, ADRA2A, ADRA2B, ADRA2C, ADRB1, ADRB2, AGPAT2, AGTR1, AHR, AKR1A1, AKR1B1, AKR1B10, AKR1C1, AKR1C2, AKR1C3, AKR1C4, AKT1, AKT2, ALDH2, ALK, ALOX12, ALOX15, ALOX15B, ALOX5, ALOX5AP, ALPG, ALPL, AMY1A, ANPEP, APEX1, APP, AR, ARG1, ATM, ATR, AURKA, AURKB, AVPR1A, AVPR2, AXL, BACE1, BACE2, BAD, BCHE, BCL2, BCL2L1, BLK, BMP1, BMP4, BMX, BRAF, BRD4, BTK, CA1, CA12, CA13, CA14, CA2, CA3, CA4, CA5A, CA5B, CA6, CA7, CA9, CACNA2D1, CALCA, CALM1, CAMK2B, CAMK2D, CAPN1, CAPN2, CASK, CASP1, CASP3, CASP7, CASR, CBR1, CCKBR, CCR1, CCR3, CCR4, CCR9, CD38, CD81, CDC25A, CDC25B, CDC25C, CDC7, CDK1, CDK2, CDK4, CDK6, CDK7, CDK8, CDK9, CES1, CES2, CFD, CFTR, CHEK1, CHEK2, CHRM2, CHRNA7, CISD1, CLK1, CLK3, CMA1, CNOT7, CNR1, CNR2, COMT, COQ8B, CRHR1, CSF1R, CSK, CSNK1A1, CSNK1D, CSNK1G1, CSNK1G2, CSNK2A1, CTSB, CTSD, CTSG, CTSK, CTSL, CTSS, CXCR1, CXCR2, CXCR4, CYP11B1, CYP11B2, CYP17A1, CYP19A1, CYP1A1, CYP1A2, CYP1B1, CYP24A1, CYP27A1, CYP2C19, CYP2C9, CYP3A4, CYP51A1, DAO, DAPK1, DAPK2, DAPK3, DCTPP1, DDX3X, DGAT1, DHCR7, DHFR, DHODH, DNM1, DPP4, DRD1, DRD2, DRD3, DRD4, DRD5, DSTYK, DUSP3, DUT, DYRK1A, DYRK1B, DYRK2, ECE1, EDNRA, EEF2K, EGFR, EGLN1, EIF2AK2, EIF2AK3, EIF4A1, ELANE, ENPP1, EP300, EPHA1, EPHA2, EPHA3, EPHA4, EPHA5, EPHA6, EPHA7, EPHA8, EPHB1, EPHB2, EPHB3, EPHB4, EPHX1, EPHX2, ERBB2, ERCC5, ERN1, ESR1, ESR2, ESRRA, ESRRB, ESRRG, EZR, F10, F11, F2, F3, F9, FAAH, FABP1, FABP2, FABP3, FABP4, FABP5, FADS1, FAP, FASN, FBP1, FCER2, FDFT1, FEN1, FFAR1, FGFR1, FGFR3, FGFR4, FGR, FLT1, FLT3, FLT4, FPR2, FTO, FYN, G6PD, GABBR1, GABRA1, GABRA2, GABRA3, GBA1, GCGR, GCK, GLI1, GLI2, GLO1, GLRA1, GNRHR, GPBAR1, GPR119, GPR139, GPR35, GPR55, GPR84, GRIA1, GRIA2, GRK2, GRK3, GRK5, GRK6, GRK7, GRM1, GRM2, GRM4, GRM5, GSK3A, GSK3B, GSR, GSTA1, GSTM2, GSTP1, GUSB, GZMB, HCK, HCRTR1, HCRTR2, HDAC1, HDAC10, HDAC11, HDAC2, HDAC3, HDAC4, HDAC5, HDAC6, HDAC7, HDAC8, HDAC9, HIF1A, HIPK4, HMGCR, HNF4A, HPGDS, HPSE, HSD11B1, HSD11B2, HSD17B1, HSD17B14, HSD17B2, HSD17B3, HSF1, HSP90AA1, HSP90AB1, HSP90B1, HSPA5, HTR1A, HTR1B, HTR2A, HTR2B, HTR2C, HTR3A, HTR6, HTR7, HTT, IDH1, IDO1, IGF1R, IGFBP1, IGFBP2, IGFBP3, IGFBP4, IGFBP5, IGFBP6, IKBKB, IKBKE, IL2, IMPDH1, IMPDH2, INSR, IRAK1, IRAK4, ITGAL, ITK, JAK1, JAK2, JAK3, KAT2A, KAT2B, KCNA3, KCNA5, KCNH2, KCNK3, KCNK9, KCNMA1, KDM1A, KDM4A, KDM4B, KDM4C, KDM4D, KDM4E, KDM5B, KDM5C, KDR, KIF11, KISS1R, KIT, KLK1, KLK2, LCK, LDHA, LDHB, LDLR, LGALS1, LGALS7, LIMK1, LIPG, LNPEP, LRRK2, LTA4H, LTB4R, LYN, MAOA, MAOB, MAP2K1, MAP2K2, MAP2K3, MAP2K4, MAP3K1, MAP3K12, MAP3K20, MAP3K5, MAP3K8, MAP3K9, MAP4K4, MAPK1, MAPK10, MAPK11, MAPK12, MAPK13, MAPK14, MAPK3, MAPK8, MAPK9, MAPKAPK2, MAPKAPK5, MAPT, MARK1, MARK2, MBD2, MCHR1, MCL1, MDH2, MDM2, MDM4, ME1, MELK, MET, MGAM, MGLL, MGMT, MIF, MKNK1, MKNK2, MME, MMP1, MMP10, MMP12, MMP13, MMP14, MMP15, MMP16, MMP2, MMP25, MMP26, MMP3, MMP7, MMP8, MMP9, MPEG1, MPG, MPI, MPO, MT-ND4, MTNR1A, MTNR1B, MTOR, MYLK, NAAA, NAE1, NAMPT, NEK1, NEK2, NEK6, NFKB1, NOS1, NOS2, NOX1, NOX4, NPC1L1, NPY5R, NQO2, NR1D1, NR1H2, NR1H3, NR1H4, NR1I2, NR1I3, NR3C1, NR3C2, NR4A1, NR5A1, NTRK1, NTSR1, NUAK1, OAT, ODC1, OPRD1, OPRK1, OPRL1, OPRM1, OXTR, P2RX3, P2RX7, P2RY1, PAK4, PARP1, PARP2, PBRM1, PCNA, PDE10A, PDE1B, PDE3A, PDE4A, PDE4B, PDE4C, PDE4D, PDE5A, PDE7A, PDGFRA, PDGFRB, PDK1, PDPK1, PFKFB3, PGD, PGF, PGK1, PGR, PHKG2, PI4KB, PIK3C2G, PIK3CA, PIK3CB, PIK3CD, PIK3CG, PIK3R1, PIM1, PIM2, PIM3, PIP4K2C, PIP5K1C, PITRM1, PKM, PKN1, PLA2G10, PLA2G1B, PLA2G2A, PLA2G5, PLA2G7, PLAA, PLAT, PLAU, PLEC, PLG, PLK1, PLK3, PLK4, PNMT, PNP, POLB, PON1, PORCN, PPARA, PPARD, PPARG, PPIA, PPP1CA, PREP, PRF1, PRKACA, PRKCA, PRKCB, PRKCD, PRKCE, PRKCG, PRKCH, PRKCI, PRKCQ, PRKCZ, PRKDC, PRKG2, PROKR1, PRSS1, PSEN1, PTAFR, PTGDR, PTGDR2, PTGER1, PTGER2, PTGER3, PTGER4, PTGES, PTGFR, PTGIR, PTGS1, PTGS2, PTK2, PTK2B, PTK6, PTPN1, PTPN11, PTPN2, PTPN6, PTPRF, PTPRS, PYGL, QPCT, QPCTL, RAC1, RAF1, RARA, RARG, RELA, RET, ROCK1, ROCK2, RORA, RORC, ROS1, RPS6KA1, RPS6KA2, RPS6KA3, RPS6KA4, RPS6KA5, RPS6KB1, RXRA, S1PR1, S1PR3, SCD, SCN9A, SERPINA6, SERPINE1, SF3B3, SGK1, SHBG, SHH, SIGMAR1, SIRT1, SIRT2, SIRT3, SLC10A2, SLC1A3, SLC22A12, SLC22A6, SLC28A2, SLC29A1, SLC2A1, SLC2A2, SLC2A3, SLC5A1, SLC5A2, SLC5A4, SLC5A7, SLC6A2, SLC6A3, SLC6A4, SLC8A1, SLC9A1, SMARCA2, SMARCA4, SNCA, SOAT1, SOAT2, SPHK1, SPHK2, SQLE, SRC, SRD5A1, SRD5A2, SREBF2, ST6GAL1, STAT3, STAT6, STK10, STK16, STK17B, STS, SYK, TAAR1, TACR1, TACR2, TACR3, TAOK2, TAS2R31, TBK1, TBXA2R, TBXAS1, TEK, TERT, TGFB1, TGFBR1, TGFBR2, TGM2, THRA, THRB, TKT, TLR7, TLR9, TNF, TNKS, TNKS2, TNNI3K, TOP1, TOP2A, TRPA1, TRPM8, TRPV1, TSPO, TTK, TTR, TUBB1, TUBB3, TXK, TYK2, TYMS, TYR, TYRO3, UGT2B7, UQCRB, UTS2R, VCP, VDR, VEGFA, WEE1, XDH, XIAP, XPO1, YES1, YWHAG
Column: 41598_2025_9206_MOESM1_ESM.xlsx-GC-Unnamed_3

Paper: PMC12222815
